Paper: PMC8891275
Gene lists read by software from the paper's tables and supplementary files (Rummagene). Names were converted to human gene symbols, whatever the organism studied; row order is not kept.

Column: 41467_2022_28719_MOESM5_ESM.xlsx-Sheet1-gene
Caption: immunoprecipitation followed by sequencing (eCLIP) with anti-V5 and anti-FLAG antibodies in transfected human HEK **2**  Supplementary Data 2
Genes (371): CDIP1 HNRNPA1 TRAF4 ACVR2B SF3A1 FLYWCH1 SMARCA4 USP48 TMEM18 RPS8 L3MBTL2 ZFYVE1 YKT6 NUCKS1 SAMD4B NME6 SZRD1 SYNGR2 C12orf75 SAC3D1 PSAP TYRO3 CBX6 ABCE1 RPL15 RPL36 PLXNB2 MACROH2A2 DNAJB1 ESRRA SESN1 POLE KLHL18 CELSR3 SLC38A1 FURIN KANSL3 SPAG9 DESI2 GLG1 GYPC CCNG1 FANCC CTNNB1 KDM4A NARF E2F1 FAM168B CCT4 INO80 ATG2B ZZEF1 AMFR GCN1 RPS20 ZNF496 MUL1 DAG1 LIF SFXN1 ISCA2 CCNF RPL12 DUSP12 MGAT4B SF3B3 ARHGEF12 SESN2 BHLHE40 ZBTB48 COPG2 RAB24 C12orf76 NUP210 RCC2 GOT2 RAB3GAP1 APLP2 PPP1CA RLIM PMVK POLG TFRC ARHGEF18 ZFYVE27 BLTP2 MPP2 PTPN11 TMEM106C TMA16 MIEF1 SLC41A3 PGAP6 LEMD2 ERCC4 NEMP1 IQSEC1 PSKH1 YWHAQ MAP4 GAK MPDU1 CDKN1A NBR1 PITX1 ACTR1A WDR5 ATF3 TENT4B ZNF672 WSB2 MFHAS1 ARIH2 TTLL4 PRKAB1 RPRD1B AP1B1 RPLP0 SMAD9 SLC25A3 GOT1 RAD54L2 LIMD1 NCK1 TRIM28 POLR1D RELA PEX14 HK2 USP22 ARL2BP CHD3 RNF11 SMG7 ORMDL1 LIMK2 SFT2D2 ZKSCAN1 MYO1C SIK2 DFFB EIF4H RMND5A CHMP5 TYK2 NFAT5 PTGFRN MAD2L1 RFT1 ATP5F1A BTBD6 MCFD2 FGF11 GSPT1 B4GALNT1 MAPK14 TPM4 SPEN E2F2 PEX5 RAC1 TARS1 UCK1 CNP RPL8 MAP3K3 RIMS4 RBM15 RPS12 PKDCC PGF BPTF ARF3 RPS28 DOK4 GDF15 IRAK1 ADH5 ERCC6 CSRNP1 SREBF2 ZZZ3 TCF12 ILRUN CCND2 CCNA2 NCOA4 CDT1 DYNC1LI2 SLC11A2 C1orf226 NCDN IP6K1 NF2 ADD3 TRIB3 SRPRA RIMS3 EIF4B HDLBP PINK1 RNF185 IGF1R RPL37A MFN2 RFWD3 EVI5L POMP PPP1R37 SHPK ELL TMBIM6 DNAJC5 MRPL49 ATG7 RBM33 RMP64 TMEM164 RNF38 DIAPH1 YWHAB C2CD3 SETD7 PSMB5 SPTAN1 SLC39A9 PCNX1 MCAT EEF1G HTT TBC1D10B ODC1 DYRK1A BTBD1 TNPO3 HECTD4 WDR45 DHX34 GLRX3 ZNF445 GPR107 WASF2 MDM2 EIF3A ELF2 RHOA FKBP8 CPSF1 ECI1 CAD NDUFB7 DFFA GNA11 HACD3 METTL9 BICD2 DYNC2I2 SUN1 CECR2 PXN CHMP1A JAM3 KDM5C DCTN5 GNG12 CDS2 ATG12 TMED8 KCTD20 MAEA SMPD4 GALNT2 GPBP1L1 PRELID1 GRPEL2 AMACR COG2 CERK CDV3 XRCC2 KPNA6 RFC1 ENTPD6 DTYMK CCNI DCTN3 MAZ VPS26B H6PD MAPK1 GTF3C4 RPL21 NIPSNAP1 CRTC3 TNFRSF10B NPLOC4 SSB NACA LZTS3 TMEM219 PDXK SLC25A25 DPF2 MAPKAPK2 RPL18A COX7A2 OAZ2 RTF2 EAF1 USB1 TMEM14C H2AC11 RPL13A RTN3 CRKL SCRN1 VPS33A UBE2J2 MTMR1 PLEKHM2 NHLRC2 SCAF8 RFX1 MRPS5 RRM2B LRP10 CABLES1 SUV39H1 RRP1B KIF1A TMEM11 SLC25A11 GALNT11 KEAP1 RAB10 EFL1 DSTYK DCTD TKT UHMK1 ENPP1 TNPO2 NDUFA9 HDAC5 WDR1 FEM1B WASF3 ANKRD46 LRRFIP2 BEX2 EHMT2 ZNF74 UNC5B FBXW2 MGAT5 NGRN PPME1 AHCY GDE1 KMT2A GMPPB CD151 OGDH RHBDD2 AEN PTBP3 CHST3 DHX33 UBALD2 STMN3 GID4
